Gene lists read by software from the paper's tables and supplementary files (Rummagene). Names were converted to human gene symbols, whatever the organism studied; row order is not kept.

Genes (64): ACKR3 ALDH1A1 ASPN ATF3 ATM BMP2 BRD4 CCL27 CCN2 CCN4 CD36 CFAP251 CISH CNTF COMP CREB1 CTHRC1 DAB2 DACH1 EIF3E EOMES EPHB4 FBN1 FLT3 FN1 FOXF2 GNB1 HOXA13 IFNA1 IGFBP4 IRAK4 IRF7 KLF6 KMT2A LIMS2 MEN1 MUCL1 MYC MYOCD NR1I2 NRG1 ORMDL3 OSM PAX8 PKNOX1 POU5F1 PRRX1 PTEN S100A8 SMO SNAI1 SNAI2 SOAT1 SOX9 SPHK1 TGM2 TIMP3 TLE1 TNF TP53 TSPYL5 TUBB3 UGT3A2 VEGFA
Column: pone.0172955.s002.docx-0-Gene_symbol
Caption: **S2 Table**  Expanded names for each of the gene symbols used throughout the manuscript text and figures.(DOCX)  Click here for additional data file

Paper: PMC5336271
